Paper: PMC11651100
Source: Rummagene, which extracts columns of genes from supplementary tables. Genes are given as human symbols even where the study used another organism, and not in the table's order.

Column: msystems.00863-24-s0003.pdf-4-Gene_ID
Genes (11): FOS, NUPR1, NFKBIA, MEFV, NFIL3, TNF, CCL4, NLRP3, CCRL2, PLK2, C5AR1

Column: msystems.00863-24-s0003.pdf-6-Gene_ID
Genes (13): HPN, SELENOP, ANXA13, HPGD, ANPEP, COL11A1, GAD2, NDST4, GALNT14, GALNT13, FBN2, HAO2, ABCC2

Column: msystems.00863-24-s0003.pdf-7-DPP4
Genes (21): GRIN1, MYH7, JAM3, ERBB4, CNTN1, CDH4, CDH15, NPFFR2, UGDH, MYH15, CTNNA2, NRXN1, NLGN1, NCAM2, NFASC, MAGI2, NQO1, CNTNAP2, CLDN14, MYH8, NRXN3

Column: msystems.00863-24-s0003.pdf-8-ATP2B2
Genes (23): HTR2C, GALNT14, CACNA1G, GRM1, GALNTL6, PRLR, FSHR, GABRG3, GRIK4, CACNG2, GRM5, GRIA1, GRM3, GALNT13, GLDC, GPR156, GRM8, GABRG2, TSHR, RXFP1, LHCGR, ATP8B3, GRIK1
